Source: Rummagene, which extracts columns of genes from supplementary tables. Genes are given as human symbols even where the study used another organism, and not in the table's order.

Genes (95): ARSD, PLTP, LTBP2, GUCY1B1, IGFBP7, CRACD, ABLIM1, RTN1, CRISPLD1, MYC, CAVIN1, PLSCR4, DMD, EGR2, FBXO32, THBS1, EGR1, DDAH1, ITSN1, CCNI, LRATD2, KCNF1, ANKRD1, SCG3, IRF2BP2, ANKRD46, CCN1, PALLD, KLF6, RSPH4A, PTTG1IP, ZFP36, FHL2, GPX3, TFPI, ZNF106, LIG1, A2M, ABCC5, TSPAN12, PI15, TANK, RGMA, CALD1, CDK5R1, TAGLN, LYPD1, NRG1, EMP1, HBEGF, KCNJ13, PHYHIPL, CITED2, TEX2, ARID5B, CSPP1, RRAGB, CCN2, STMN2, TMEM163, ITGB4, BCL6, CDCA2, DEF8, F2RL1, LY6H, BIRC2, RNF13, AHNAK, FGF1, GLIS3, ANGPTL4, TAX1BP1, CCL2, EFNA1, PCSK5, SOX2, PLEKHA7, CEBPD, GAB1, PI4KA, PDK4, EPDR1, MEGF10, METRNL, TPM1, ZDHHC11, FOS, ZNF827, INSM1, CYBRD1, WLS, DPYD, LBH, LIMA1
Column: 41598_2017_15042_MOESM3_ESM.xls-Upregulated_in_Dcx-positive-Transcripts_upregulated_in_Dcx-Positive_Cells
Caption: Dataset S11

Genes (70): ELOVL6, S100A4, FAM181B, DIAPH1, STIL, HMGB2, CPNE4, SAE1, NHERF1, MSI2, LMNB2, TRA2B, ACTA2, CEP78, FANCG, EFHD1, LCAT, MOXD1, ACOT7, GMNN, KIF20B, FBLN2, SDC1, HES5, SPRY4, PAM, SNRPG, ASF1B, MND1, DCBLD2, PHF19, CRBN, TUBB6, DEF8, TRMT5, TRIB2, CDC7, CCNE1, CDC20, CDK5R1, TK1, CKS1B, RHBDL3, CDC45, DLGAP5, SEMA6A, FOLR1, ACLY, TBC1D16, CSTF3, HJURP, DCP2, SREBF1, SQLE, SPC24, TYMS, CENPM, RAD54L, CTSV, BRCA1, RCAN1, GINS2, CSNK1A1, AMPH, UBE2C, MCM5, SPRY1, MELK, MAL, PCLAF
Column: 41598_2017_15042_MOESM3_ESM.xls-Downregulated_in_Dcx-positive-Transcripts_downregulated_in_Dcx-Positive_Cells
Caption: Dataset S11

Genes (58): OPTN, GOLGA8A, IL11, AHNAK, KCNQ2, ARSD, NEK11, ANKRD1, CAVIN1, PRSS35, RSPH4A, PLEKHA7, MAFB, CCN2, LRRN2, MAP6, FGFR3, ANKRD12, CFAP52, EVA1A, CYBRD1, GPT2, FHOD3, RYR3, CD74, TMEM163, IQCN, FHL2, BAZ2B, MMP7, SLC16A9, SFRP4, CCN1, STAT2, INSM1, STK36, ZDHHC11, LYPD1, PPIL6, DNAI4, CALB2, ALS2, XYLT1, CADM2, RERE, PTTG1IP, PDGFRB, FBXO32, P3H2, ABTB1, CALD1, HADHB, DRD4, ABLIM1, PRNP, HLA-DRA, TSC1, RTN4
Column: 41598_2017_15042_MOESM3_ESM.xls-Upregulated_in_Map2-positive-Transcripts_upregulated_in_MAP2-Positive_Cells
Caption: Dataset S11

Genes (22): RAD51C, DIAPH1, SLC20A1, SEMA6A, TIMELESS, AIF1L, CACYBP, DBI, STK17A, ARAP3, H2BC12, MSI2, RCAN1, TUBB6, S100A4, SREBF1, CCDC34, TRIP13, BRI3BP, RPS7, FOXM1, CDCA4
Column: 41598_2017_15042_MOESM3_ESM.xls-Downregulated_in_Map2-positive-Transcripts_downregulated_in_MAP2-Positive_Cells
Caption: Dataset S11

Genes (85): KLF6, EGR1, IGFBP7, IRF2BP2, EFNA1, RPL22, CEBPD, BCL11B, KCNF1, FGF1, NEBL, STMN2, F2RL1, TEX2, PRNP, DCX, MMP7, PHYHIPL, ARID5B, PPIL6, CALB2, HLA-DRB4, SLC6A1, TAGLN, TSPAN6, ZFP36, DLX5, SERTAD2, TPM1, HBEGF, TSPAN12, ZNF581, LTBP2, PDZD4, PI15, PCSK5, CRMP1, CFAP52, RBM33, PALM, INSM1, RNF13, GPR37L1, ITGB4, KCNJ13, BNIP3, SMOC1, BCL6, SCGN, EVA1A, EGR2, CCPG1, CCN1, ELAVL3, SFRP4, CCL2, RNASEH2A, HLA-DRA, IL11, CCN2, GAB1, GPX3, CDK5R1, THBS1, FOS, CAVIN1, EMP1, CRY1, CLK1, CD74, LIMA1, CTSL, BHLHE40, FBXO32, PI4KA, BCHE, TRO, PDK4, GLIS3, NNAT, VCAM1, VASN, KCNQ2, RGMB, NSG1
Column: 41598_2017_15042_MOESM3_ESM.xls-Upregulated_in_S100B-positive-Transcripts_upregulated_in_S100B-Positive_Cells
Caption: Dataset S11

Genes (108): TK1, NCAPD2, DLGAP5, KPNA2, CCNE2, HIRIP3, BIRC5, E2F2, DEPDC1B, CMTM7, CDC20, UHRF1, LDLR, CCNB1, PLK1, CARHSP1, POLA2, PCOLCE2, CDC45, TUBA1B, TTF2, CA2, CPNE4, SVIL, TOP2A, RFC4, HMGN2, CENPN, FANCG, CDT1, HMGB3, MOXD1, UBE2C, AURKB, KCNIP1, TBC1D16, HMGB2, CENPM, TTK, NUF2, HOMER2, POLQ, CDK5R1, DEPDC1, PIMREG, ADM, PCLAF, NEK2, CCNB2, RMI1, CKB, HJURP, FOXM1, TKT, STIL, ZWINT, RCAN1, CEP55, MELK, TUBA3D, TRMT5, PBK, SPC24, CENPA, OIP5, KIF2C, CKS1B, SEMA6A, MND1, SPRY4, POLE2, NUSAP1, RHBDL3, HAUS8, KIF11, DCP2, PEG10, FBXO5, CDC25C, AURKA, DHCR7, H2AC20, PTTG1, NSF, CACYBP, HES5, TMEFF2, CENPE, POC1A, NCAPG, AMPH, MCM10, TROAP, STK17A, CDCA3, UBE2T, ACTA2, SNX7, TEAD2, MCM7, CKAP2L, LDHA, TIMELESS, GINS2, COL1A2, TUBB, PHF19, EZH2
Column: 41598_2017_15042_MOESM3_ESM.xls-Downregulated_in_S100B-positive-Transcripts_downregulated_in_S100B-Positive_Cells
Caption: Dataset S11

Genes (18): LYPD1, AHNAK, ARSD, CALD1, ZDHHC11, CCN1, RSPH4A, INSM1, CYBRD1, TMEM163, FHL2, ABLIM1, PLEKHA7, ANKRD1, PTTG1IP, CCN2, FBXO32, CAVIN1
Column: 41598_2017_15042_MOESM3_ESM.xls-Overlapping_transcripts-Overlap_between_Upregulated_Dcx_and_Map2_associated_expression_changes
Caption: Dataset S11

Genes (16): FBXO32, INSM1, EVA1A, IL11, PPIL6, CFAP52, SFRP4, KCNQ2, CAVIN1, CCN2, PRNP, CD74, MMP7, CALB2, HLA-DRA, CCN1
Column: 41598_2017_15042_MOESM3_ESM.xls-Overlapping_transcripts-Overlap_between_Upregulated_S100B_and_Map2_associated_expression_changes
Caption: Dataset S11

Genes (42): STMN2, EGR2, IRF2BP2, KLF6, KCNJ13, PDK4, RNF13, PI15, HBEGF, CAVIN1, EMP1, LTBP2, THBS1, GAB1, FGF1, CDK5R1, IGFBP7, TSPAN12, EFNA1, ZFP36, PCSK5, INSM1, PHYHIPL, CCL2, EGR1, ARID5B, TAGLN, CEBPD, GPX3, CCN2, GLIS3, BCL6, ITGB4, TPM1, KCNF1, CCN1, FBXO32, TEX2, FOS, PI4KA, F2RL1, LIMA1
Column: 41598_2017_15042_MOESM3_ESM.xls-Overlapping_transcripts-Overlap_between_Upregulated_S100B_and_Dcx_associated_expression_changes
Caption: Dataset S11

Genes (7): S100A4, SREBF1, MSI2, RCAN1, DIAPH1, TUBB6, SEMA6A
Column: 41598_2017_15042_MOESM3_ESM.xls-Overlapping_transcripts-Overlap_between_Downregulated_Dcx_and_Map2_associated_expression_changes
Caption: Dataset S11

Genes (6): SEMA6A, RCAN1, STK17A, TIMELESS, FOXM1, CACYBP
Column: 41598_2017_15042_MOESM3_ESM.xls-Overlapping_transcripts-Overlap_between_Downregulated_S100B_and_Map2_associated_expression_changes
Caption: Dataset S11

Genes (30): RHBDL3, TK1, TRMT5, CDK5R1, SPRY4, DLGAP5, TBC1D16, GINS2, SEMA6A, CDC45, HES5, FANCG, CENPM, MND1, DCP2, STIL, HMGB2, SPC24, MOXD1, PHF19, HJURP, CKS1B, PCLAF, UBE2C, RCAN1, ACTA2, AMPH, MELK, CPNE4, CDC20
Column: 41598_2017_15042_MOESM3_ESM.xls-Overlapping_transcripts-Overlap_between_Downregulated_S100B_and_Dcx_associated_expression_changes
Caption: Dataset S11

Paper: PMC5678432
